Paper: PMC7854752
Source: Rummagene, which extracts columns of genes from supplementary tables. Genes are given as human symbols even where the study used another organism, and not in the table's order.

Column: 41598_2021_Article_82625.nxml--Genes
Caption: enrichment analysis of significant biological processes for candidate genes under positive selective pressure revealed **2**  Breed biological process of common candidate genes under selective pressure for FST, Rsb, xp-EHH, and FLK tests on: (a) IR vs. IN, (b) IR vs. AF, (c) IN vs. AFGO:0007010TNIKDOCK1SFMBT1GO:0007131USH2ASPO11TYW1BGO:0008033
Genes (6): DOCK1, SFMBT1, SPO11, TNIK, TYW1B, USH2A
